Source: Rummagene, which extracts columns of genes from supplementary tables. Genes are given as human symbols even where the study used another organism, and not in the table's order.

Genes (8): CCL19 ELK4 IRAK2 LRP2 MVB12B TAPBPL TGFBI TNFRSF18
Column: mmc3.docx-0-mRNA_name

Paper: PMC7126895
